Source: Rummagene, which extracts columns of genes from supplementary tables. Genes are given as human symbols even where the study used another organism, and not in the table's order.

Genes (7): CD300E SBK1 DGKA PKNOX2 SRRM4 ACTG2 NAV3
Column: spectrum.01351-23-s0009.xls-Sheet1-Unnamed_1
Caption: splice site (5′ss) within the DTEs compared to the DIs (Fig. 5L and M; **Table S8**)  spectrum.01351-23-s0010.xls3' and 5' splice site repeat distribution  Click here for additional data file

Genes (51): SBK1 CCL20 CTSK MECOM ADIRF H2BC8 SFN GCHFR ANXA11 KRT4 AHCY TGM3 MSX1 ACTG1 LPAR4 CDCP1 SRRM4 FAM180B SPNS2 NIBAN2 IGFBP3 TMPRSS11B ZMYM3 HLA-C CCN1 TRIM16 LAD1 HSPB8 CFB GSTA2 CRNN XDH ECM1 TBC1D9B KRT24 LST1 HLA-A HMGA1 GABRA2 A2ML1 DONSON ITGA2 SEC24C SLC20A2 TMEM40 MAL CES1 CD300E CPA4 S100A10 MUC21
Column: spectrum.01351-23-s0005.xls-Sheet1-Unnamed_7
Caption: splice site (5′ss) within the DTEs compared to the DIs (Fig. 5L and M; **Table S8**)  spectrum.01351-23-s0010.xls3' and 5' splice site repeat distribution  Click here for additional data file

Genes (6): LST1 GABRA2 SBK1 HLA-A CCL20 TBC1D9B
Column: spectrum.01351-23-s0005.xls-Sheet2-Unnamed_7
Caption: splice site (5′ss) within the DTEs compared to the DIs (Fig. 5L and M; **Table S8**)  spectrum.01351-23-s0010.xls3' and 5' splice site repeat distribution  Click here for additional data file

Genes (32): MUC21 MSX1 SPNS2 LST1 GSTA2 ECM1 ZMYM3 TMPRSS11B KRT4 CCL20 DONSON HLA-C GABRA2 CTSK SBK1 LPAR4 AHCY SEC24C SRRM4 TGM3 GCHFR TMEM40 NIBAN2 SLC20A2 A2ML1 CD300E CES1 HSPB8 MAL FAM180B MECOM CRNN
Column: spectrum.01351-23-s0005.xls-Sheet3-Unnamed_7
Caption: splice site (5′ss) within the DTEs compared to the DIs (Fig. 5L and M; **Table S8**)  spectrum.01351-23-s0010.xls3' and 5' splice site repeat distribution  Click here for additional data file

Paper: PMC10580830
